Paper: PMC4493837
Source: Rummagene, which extracts columns of genes from supplementary tables. Genes are given as human symbols even where the study used another organism, and not in the table's order.

Column: Table4.XLSX-Sheet1-Table_S4_Upstream_analyses_of_differentially_expressed_proteins_in_rabies_virus_Hep-dG_infected_cellsa
Caption: were predicted to be inhibited, including TRIM24 and ACKR2 (Figure 6, Supporting Information Table **S4**)  Click here for additional data file
Genes (9): ACKR2, IFNA2, IFNB1, IFNG, IFNL1, IRF3, IRF7, STAT1, TRIM24
